Paper: PMC12716061
Gene lists read by software from the paper's tables and supplementary files (Rummagene). Names were converted to human gene symbols, whatever the organism studied; row order is not kept.

Column: KONI_A_2521391_SM2629.docx-0-Target
Genes (23): CCR7, CD19, CD226, CD274, CD33, CD4, CD40, CD69, CD70, CD83, CD86, CD8A, CD96, CLEC9A, CXCR6, ENTPD1, IL7R, ITGAE, NECTIN2, PTPRC, PVR, THBD, TIGIT
